Gene lists read by software from the paper's tables and supplementary files (Rummagene). Names were converted to human gene symbols, whatever the organism studied; row order is not kept.

Genes (6): ATP5PF, F2, F3, F5, F7, F8
Column: ijpr-17-460.nxml--Unnamed_0
Caption: cornea. The full-factorial design was used concerning three variables at two levels for formulations (**Table 1**)  Compositions of Selected Hydrogels of Loratadine, Swellingand Porosity Ratios and 24- h. Drug Released Percent (mean ± SD, n = 3)F1F2F3F4F5F6F7F8

Paper: PMC5985164
